Paper: PMC8018115 (part 1 of 2)
Source: Rummagene, which extracts columns of genes from supplementary tables. Genes are given as human symbols even where the study used another organism, and not in the table's order.

Column: 2020_248013_NANOU_SUPPL_Tables.xlsx-S5_Comparisons-Supplemental_Table_5_Common_and_unique_genes_that_show_significant_differential_gene_expression_between_different_analyses
Genes (103): ABTB2, ACSL6, ALOX12, ANKRD49, ARL2, ATP6V0E2, AVPI1, BCAT2, CCDC169, CELSR2, CEP162, CEP164, CHST1, CNOT12, COA5, COLQ, CPLANE2, CRTC3, CTSE, CXCL5, DNPEP, DORIP1, DRC8, EAF2, ENTHD1, ENTPD6, ESPN, EYA3, FASTKD1, FBXO44, FLT4, FRAT2, GASK1B, GOLGA3, H2BC13, H2BC9, HBZ, HIC2, HSD3B7, IFIT2, IFT88, IRF2BPL, ISOC2, ITLN1, KHK, KIF18B, KIF24, LOC728743, LRSAM1, MAPK3, MAST1, MLPH, MRC2, MT1E, NBAS, NCAPG, NOL3, NRARP, NSUN3, PHLDA3, PLBD1, PRICKLE3, PTTG1, RGS9BP, RNF168, RPL3L, RPLP0, RPS12, RPS23, RPS5, SLC25A14, SLC25A16, SLC25A26, SLC26A1, SND1, SP100, SP110, SP140L, SPAG5, STK25, STX1B, SUCO, TAF6, THAP4, TMEM158, TMEM250, TMPPE, TNFRSF25, TOMM7, TOP1MT, TRIM24, TRIM63, TSPOAP1, UPF3B, VCAN, WDR5B, WDR90, ZDHHC16, ZFP41, ZFP90, ZNF282, ZNF581, ZNF622

Column: 2020_248013_NANOU_SUPPL_Tables.xlsx-S5_Comparisons-Unnamed_1
Genes (564): A1BG, AARS1, ABCA3, ABHD17A, ACADVL, ACAP1, ACOX1, ACP5, ACSF2, ADCY9, ADM2, ADRA1D, AGA, AGAP3, AGRP, AIP, AKR1B1, ALKBH7, ALOX15B, ANAPC16, ANKRD13B, ANKRD33, ANKRD42, ANO10, ANTKMT, APC2, APOE, APOL6, ARG2, ARHGAP35, ARHGEF19, ARMC7, ASS1, ATF5, ATG101, ATOH8, ATP13A2, ATP6V1E2, AURKA, B3GALT6, BACC1, BAD, BAG3, BCKDK, BEST1, BEST3, BEX2, BIRC7, BMPR2, BPGM, BRICD5, BTBD2, C11orf21, C12orf57, C16orf86, C17orf107, C19orf73, C19orf81, C1QB, C20orf96, C22orf23, C3orf18, C5AR1, C8orf82, CA11, CABLES1, CACFD1, CACNB2, CAMTA2, CAPNS1, CASS4, CASTOR1, CCDC106, CCDC69, CCL13, CCNQ, CD151, CD22, CD24, CD72, CD81, CDC42EP2, CDCA2, CDK2AP2, CDK5, CEBPB, CEBPG, CERS4, CES4A, CHCHD6, CHPF, CHST7, CISH, CIZ1, CLDN7, CLDN9, CLEC4E, CLIP2, CLTC, CLU, CMA1, COL6A1, COL6A2, COL6A5, COQ7, COXFA4L2, COXFA4L3, CPTP, CRAT, CRB1, CRELD1, CRHBP, CTIF, CTNS, CTSD, CTSH, CUEDC2, CUX1, CYB561A3, CYB5D1, CYP27A1, CYP2R1, DCTN2, DDIT4, DEF8, DEXI, DGCR2, DGCR6L, DGKQ, DHRS12, DIRAS1, DNAJB13, DNAJC14, DTNB, DTNBP1, DTX1, DUSP5, E2F2, EBI3, ECH1, ECI1, EEIG1, EFNA1, EIF1, EIF2AK2, EIF4EBP1, ELF3, EMID1, EPB41L1, EPHX1, EPM2AIP1, ERGIC3, ERP29, EVA1B, EVI5L, EXTL3, F11R, F3, FA2H, FAAP20, FABP3, FADS3, FAM228B, FAM234A, FAM53B, FAXDC2, FBXL8, FBXO32, FBXO42, FBXW4, FCER2, FEM1C, FHIP2B, FHIT, FLII, FLYWCH2, FMNL3, FN1, FNDC4, FOXP4, FRAT1, FRMD4A, FRS3, FSTL3, FTH1, FXR1, FXYD1, GAB1, GAB2, GALK1, GBGT1, GFPT1, GGT5, GIPC1, GLO1, GNB1L, GNB2, GPR108, GPRC5C, GPT2, GPX3, GPX4, GRAMD1A, GRB10, GRIN2D, GRK4, GSTK1, GTF2IRD1, H4C2, H4C3, HAGHL, HAS3, HBG1, HBM, HCN2, HDAC10, HDAC11, HDLBP, HEMK1, HIVEP2, HLA-DQA1, HLA-DQB1, HMBS, HR, HS3ST2, HSD17B1, HSD17B14, HSP90AA1, HTRA3, HYOU1, IBA57, IDUA, IFT22, IGIP, IL17RC, IL1R2, IL1RN, IL20RB, IL32, IL40, IL4I1, ILK, IMPA2, INO80E, INTS15, IQSEC3, ITGA3, ITGA5, ITM2A, JADE2, JAKMIP2, JMJD4, KCNMA1, KCTD11, KDELR1, KIAA1586, KIF1C, KIF21B, KIF5A, KIFC2, KLHDC7B, LAMB2, LCMT1, LHPP, LONP1, LRCH4, LRRC4B, LRRC75B, LRRC8B, LSM10, LSR, LTC4S, LYPD3, LYRM2, LZTS2, MAD1L1, MAF1, MAGED2, MAP1A, MAP2K5, MAP3K10, MAP4, MARCHF3, MARCHF9, MARK4, MED22, MEGF8, METRN, MFGE8, MGAT1, MGLL, MIB2, MICALL1, MIIP, MLST8, MLXIPL, MLYCD, MMP14, MMP25, MMP9, MNMIP1, MOCOS, MOK, MOSPD3, MPND, MSLN, MSRA, MSRB2, MT1G, MT1H, MT2A, MTMR12, MVB12A, MVP, MYL4, N4BP1, NFATC4, NFE2L1, NIBAN1, NICOL1, NKG7, NNMT, NOXA1, NRP2, NRSN2, NT5C3A, NT5C3B, NUCB1, NUDT18, NUPR1, NXF3, OPLAH, ORAI1, OSBPL7, P2RX4, PACS1, PACS2, PACSIN2, PACSIN3, PALM, PAQR8, PARD6A, PARD6G, PCBP4, PCDH1, PDE4A, PDE4DIP, PDXK, PER2, PEX14, PGAP6, PGD, PGGHG, PHGDH, PHYHIP, PIK3R1, PKD1, PKDCC, PLCB3, PLD3, PLEKHA4, PLEKHM2, PLIN2, PLPP4, PLTP, PLXNA3, PPARD, PPFIBP2, PPP1R1A, PPP1R3F, PRKCSH, PRPF40B, PRPSAP1, PRSS57, PRUNE2, PTGDS, PWWP2B, PYGB, QPRT, RAB11B, RAB20, RABAC1, RABL3, RACK1, RBCK1, RBP1, RFNG, RHOG, RHOV, RNF141, RNF182, RNF187, RNF208, RNF216, RNF41, RORA, RPGR, RPL10, RPL19, RPL23A, RPLP1, RPS11, RPS27, RPS3, RPS6KA2, RPS8, RTL8A, RTN4R, RUNDC3A, SAA1, SACK1A, SBF1, SCAMP4, SDC4, SEC14L4, SEC61A1, SEL1L, SELENBP1, SELENOM, SELENOS, SEPHS2, SERPINE2, SESN2, SGSH, SH3PXD2B, SHARPIN, SHB, SHISA4, SHMT2, SIGLEC15, SIX5, SLAMF1, SLAMF7, SLAMF8, SLC1A3, SLC26A11, SLC27A4, SLC2A6, SLC2A8, SLC33A2, SLC35C1, SLC38A5, SLC39A13, SLC4A2, SLC50A1, SLC52A2, SLC6A8, SLC8A2, SLC9A1, SMAP2, SMARCD3, SMPDL3B, SNAP47, SNX22, SOCS1, SOD2, SORBS3, SPA17, SPI1, SPINK1, SPON2, SPP1, SPRYD3, SPSB2, SPTLC2, STARD10, STK32B, STK32C, STK40, STOML1, STX4, STXBP1, STXBP6, SYNPO2L, TAB1, TARBP2, TBC1D22A, TBC1D24, TBL1X, TCEA2, TCN2, TCTN2, TERF2, TESK1, TGFB1, TGFB1I1, THEMIS2, TLE5, TMEM102, TMEM120B, TMEM129, TMEM131L, TMEM184B, TMEM219, TMEM238, TMEM53, TMUB1, TNFRSF11A, TNFRSF18, TNFRSF8, TNNI3, TNRC18, TOR2A, TPSAB1, TPSB2, TRAPPC2, TRAPPC6A, TRIB3, TRIM16, TRIM47, TRIP10, TSEN54, TSNARE1, TSPAN4, TSTD1, TTLL5, TUBA1A, TUBB1, TUBB4B, TUBG2, TWF2, TXNIP, U2AF1L4, UBAC2, UNC13B, USF2, VEGFB, VNN1, VPS13D, VPS18, WARS1, WBP1L, WDR25, XPO7, YARS1, YES1, ZBTB16, ZBTB4, ZC3H13, ZC3HAV1, ZCCHC14, ZDHHC1, ZDHHC18, ZDHHC19, ZDHHC4, ZKSCAN2, ZNF205, ZNF219, ZNF32, ZNF358, ZNF37A, ZNF428, ZNF444, ZNF48, ZNF579, ZNF598, ZNF609, ZNF688, ZNF703, ZNF768, ZNF777, ZNF821, ZSWIM7, ZWINT

Column: 2020_248013_NANOU_SUPPL_Tables.xlsx-S5_Comparisons-Unnamed_2
Genes (2125): A2ML1, AADAT, AAGAB, AASS, ABCC1, ABCD1, ABCD3, ABCF3, ABCG1, ABCG2, ABHD12, ABHD13, ABHD14A, ABHD16B, ABHD6, ABHD8, ABLIM3, ABTB3, ACAA1, ACCS, ACE, ACP1, ACP2, ACSF3, ACTR6, ACVR1, ACVR2B, ACVRL1, ADA, ADA2, ADAMTS14, ADAMTS2, ADAP1, ADAT1, ADAT3, ADCK5, ADCY4, ADCY5, ADD2, ADGRE1, ADGRE5, ADGRG3, ADGRL1, ADRB3, ADTRP, AEBP1, AFG2A, AFTPH, AGMAT, AGPAT2, AGT, AHNAK2, AHRR, AKAP4, AKNA, AKR1A1, ALAD, ALB, ALCAM, ALDH1B1, ALDH2, ALDH5A1, ALDH6A1, ALDOC, ALG12, ALG14, ALG6, ALK, ALOX12B, ALPK1, AMD1, AMN1, AMPH, ANG, ANGEL1, ANKHD1-EIF4EBP3, ANKRD11, ANKRD13D, ANKRD17, ANKRD18B, ANKRD26, ANKRD60, ANO6, ANP32E, ANPEP, ANXA11, ANXA2R, ANXA3, AOC1, AOPEP, AP1B1, AP1G2, AP1M1, AP3M1, AP5B1, APAF1, APBA3, APLNR, APMAP, APOBEC3C, APOBEC3G, APOBR, APOOL, AQP8, AQP9, AR, ARAP1, ARAP3, ARF5, ARHGAP23, ARHGAP24, ARHGAP30, ARHGAP4, ARHGAP42, ARHGAP45, ARHGDIA, ARHGEF1, ARHGEF10L, ARHGEF17, ARHGEF18, ARHGEF2, ARHGEF28, ARHGEF40, ARHGEF5, ARID5A, ARID5B, ARL4C, ARL6IP4, ARL8A, ARMC10, ARMC12, ARMH1, ARPC1B, ARRDC1, ARSA, ARSB, ASAP1, ASB14, ASB8, ASCC3, ASCL2, ASH2L, ASIC4, ASNS, ASPHD2, ASPNAT, ASXL2, ASXL3, ATF3, ATF4, ATF7IP, ATF7IP2, ATG16L2, ATM, ATN1, ATP1A3, ATP1B2, ATP1B3, ATP1B4, ATP2A3, ATP6AP1, ATP6V0D2, ATP6V1A, ATP6V1F, ATP8A1, ATPAF1, ATRAID, ATRX, ATXN7L1, ATXN7L3B, AVP, AZIN2, B3GAT3, B3GNT8, B4GALT4, BACE1, BAMBI, BASP1, BATF, BAZ1A, BBC3, BBLN, BBS1, BCAS3, BCKDHB, BCL2, BCL2A1, BCL3, BCL7B, BCORL1, BHLHE41, BICRA, BIN1, BLOC1S3, BLZF1, BMF, BMI1, BMP1, BMP2K, BMP8A, BNIP3, BPI, BPNT1, BRAT1, BRCA1, BRCA2, BRD2, BRD3OS, BRF1, BRI3, BROX, BRSK1, BST2, BTBD1, BTBD6, BTBD9, BZW1, C17orf58, C18orf54, C19orf38, C1QC, C1R, C1orf122, C1orf35, C1orf56, C22orf39, C2CD4A, C2orf15, C2orf69, C3, C3AR1, C5AR2, C5orf24, C8orf58, C9orf43, C9orf78, CA8, CAB39L, CACNB1, CACNB3, CADM4, CAMKK2, CAMP, CAMSAP2, CAMTA1, CAND1, CAPG, CAPN10, CAPN2, CAPN3, CAPS, CARD14, CARD16, CARD19, CARD9, CARF, CARNMT1, CARS1, CASK, CASKIN2, CASP6, CAST, CASZ1, CAT, CAV1, CAV2, CBFA2T3, CC2D1A, CCDC107, CCDC117, CCDC125, CCDC149, CCDC159, CCDC174, CCDC22, CCDC24, CCDC34, CCDC39, CCDC68, CCDC7, CCDC71L, CCDC87, CCDC93, CCDC9B, CCL18, CCL2, CCL23, CCM2, CCNB1, CCNC, CCNL2, CCNYL1, CCP110, CCT4, CD14, CD244, CD300A, CD300E, CD36, CD37, CD48, CD63, CD68, CD74, CD79A, CD79B, CD83, CD99L2, CDA, CDC27, CDC42EP1, CDIPT, CDK12, CDK18, CDK5RAP3, CDKAL1, CDS2, CEACAM3, CEBPA, CEBPD, CEBPE, CELF1, CENPL, CEP126, CEP135, CEP41, CEP57L1, CEP97, CERK, CETN2, CFAP410, CFAP418, CFH, CFL1, CFLAR, CFP, CH25H, CHAC1, CHD1, CHD3, CHDH, CHEK1, CHI3L1, CHI3L2, CHMP6, CHPF2, CHRNA5, CHST12, CHST2, CIAO2B, CIAO3, CIART, CIITA, CILP2, CIMAP1B, CIPC, CIRBP, CITED4, CKAP2, CKAP4, CKLF, CKS2, CLCC1, CLCF1, CLCN7, CLCNKA, CLDND2, CLEC11A, CLEC12A, CLEC12B, CLEC4A, CLEC4D, CLEC4G, CLIP4, CLPTM1, CLPTM1L, CLSPN, CLSTN1, CMBL, CMTM3, CMTR1, CNIH4, CNN2, CNOT2, CNPY2, CNPY3, CNPY4, CNR2, COA7, COL9A2, COLGALT2, COMMD5, COMMD6, COMMD7, COMT, COPE, COPZ2, COQ10A, COQ3, CORO1A, CORO1B, CORO1C, CORO6, COX14, COX18, COX8A, CPA3, CPM, CPNE1, CPNE2, CPOX, CPSF1, CPSF2, CRACD, CRACR2B, CREB3, CREB3L1, CREB3L3, CRELD2, CRIP1, CRIP2, CRTC1, CRTC2, CSE1L, CSF3R, CSK, CSNK1G2, CSPG5, CSRNP2, CSRP1, CST7, CSTA, CSTB, CTDNEP1, CTNNBIP1, CTR9, CTRC, CTRL, CTSA, CTSF, CTSG, CTSS, CTSZ, CTU1, CUEDC1, CUL3, CUL4A, CUL4B, CUL7, CXCL16, CXCL2, CXCR1, CXCR4, CYB561D2, CYBA, CYBC1, CYCS, CYGB, CYP51A1, CYSLTR2, CYTH2, CZIB, DAAM2, DAGLA, DAP3, DAPK2, DARS1, DARS2, DBN1, DBP, DBT, DCAF1, DCAF10, DCAF11, DCAF16, DCAF6, DCANP1, DCP1A, DCSTAMP, DCTN1, DDA1, DDIT3, DDRGK1, DDX6, DDX60L, DEFA4, DENND1C, DENND3, DEPDC1B, DGKZ, DGUOK, DHFR2, DHPS, DHRS1, DHX33, DHX36, DHX57, DIPK1B, DIS3, DIXDC1, DLG4, DLGAP4, DMGDH, DNAH6, DNAJA1, DNAJA2, DNAJA4, DNAJB12, DNAJB4, DNAJC1, DNAJC24, DNAJC4, DNAJC5, DNASE2, DNM1, DOK1, DOK2, DONSON, DPCD, DPM3, DPP7, DPY19L2, DPY19L4, DRAP1, DRC12, DTX4, DUSP15, DUSP16, DUSP19, DUSP23, DUSP3, DUSP4, DVL1, DVL3, DYNC1I2, DYNC1LI1, DYNC2I1, DYRK3, EBP, ECT2, EDEM1, EDEM2, EEF1B2, EFNA4, EGLN1, EGLN3, EGR1, EHHADH, EI24, EIF1AX, EIF2S1, EIF2S2, EIF3A, EIF3F, EIF4E, EIF5A2, EIF5B, ELL2, ELMO2, ELMOD3, ELOVL3, ELOVL5, ELOVL6, ELP1, EMC10, EMILIN1, EMILIN2, EML3, EMP3, ENO3, EPB42, ERCC1, ERCC4, ERGIC2, ERMAP, ERN1, ERO1B, ESS2, ETHE1, EVC2, EVI5, EXD3, EXOC8, F12, FABP4, FAM117A, FAM117B, FAM133B, FAM161A, FAM162A, FAM174B, FAM217B, FAM219B, FAM24B, FAM78A, FAM8A1, FANCF, FARP1, FASTKD2, FAU, FBRSL1, FBXL15, FBXL6, FBXO2, FBXO21, FBXO22, FBXO25, FCER1G, FCF1, FCGR2A, FCGRT, FCHSD2, FCMR, FCRLA, FDXACB1, FES, FFAR4, FGD3, FGD6, FGFR1, FGR, FHL3, FIBP, FITM2, FKBP14, FKBP15, FKBP1B, FKTN, FLCN, FLI1, FLNA, FLRT2, FLT3, FLT3LG, FMR1, FNDC10, FOLR2, FOLR3, FOXD4L1, FPGT, FREM1, FTL, FTO, FUCA1, FUOM, FUT1, FUT7, FXYD5, FXYD6, FXYD7, FYCO1, G0S2, G3BP1, G3BP2, G6PD, GAA, GABPB2, GADD45B, GAK, GALNS, GALNT14, GALNT5, GAR1, GAREM2, GAS2L3, GAS6, GBA2, GCFC2, GDF11, GDPD1, GEMIN5, GFI1, GFM2, GGA1, GGT7, GHDC, GIPC3, GIT1, GJB2, GJC2, GK, GK5, GLI1, GLI4, GLIPR2, GLMP, GLUD2, GM2A, GNAI2, GNAI3, GNG7, GNL3L, GNPTG, GOSR1, GOT1, GPAM, GPAT4, GPATCH2, GPC1, GPLD1, GPNMB, GPR132, GPR155, GPR183, GPR68, GPR83, GRAMD1B, GRAP2, GRB2, GRIK5, GRINA, GRIPAP1, GRK2, GRK3, GRK6, GRN, GRTP1, GSDME, GSN, GSTA4, GTF2F2, GTF2H1, GTF3C4, GTPBP10, GTPBP4, GUCY2D, H1-0, H1-3, H1-4, H1-5, H2AC11, H2AC15, H2AC21, H2BC18, H3C11, H3C12, H3C13, H3C4, H4C5, H4C6, HAAO, HAL, HAMP, HAPLN3, HAPLN4, HARS2, HAX1, HBA1, HBB, HBD, HBS1L, HCK, HCST, HDAC1, HDAC4, HDAC5, HDHD2, HEATR4, HEBP2, HEG1, HELB, HELLS, HELZ, HERC6, HERPUD1, HES4, HEXA, HEXB, HFM1, HIF1A, HINT2, HIP1, HLA-B, HLA-C, HLA-DRB1, HLA-DRB3, HLX, HM13, HMG20B, HMGCS1, HMGN5, HNRNPH2, HNRNPU, HOGA1, HOMER3, HOOK2, HOXA5, HP, HPD, HSF1, HSF4, HSPA1B, HSPH1, HTR1D, HTRA4, HTT, HUS1, HVCN1, HYAL3, HYKK, HYLS1, ICA1L, ICAM1, ICOSLG, ID1, IDE, IDNK, IER5L, IFFO1, IFI16, IFI30, IFI35, IFIT3, IFITM1, IFITM10, IFITM2, IFITM3, IFT27, IFT54, IFT56, IFT70A, IFT74, IGFBP5, IGFLR1, IGSF6, IL10RA, IL10RB, IL16, IL17RA, IL17RB, IL1R1, IL27, IL2RA, IL4R, INCENP, ING4, INHA, INKA1, INPP5J, INPPL1, INSIG1, INTS8, INTU, IRAK1, IRF1, IRF2BP1, IRF5, ISG20L2, ITGA4, ITGA7, ITGA8, ITGAE, ITGAL, ITGAX, ITGB2, ITPR3, JAKMIP3, JDP2, JMJD1C, JOSD2, JTB, KANK1, KANSL3, KAT8, KCNAB2, KCNC4, KCNE1, KCNE5, KCNG2, KCNIP2, KCNJ15, KCNN4, KCTD13, KCTD21, KCTD9, KDM4C, KIAA0319L, KIAA0825, KIAA0930, KIAA1143, KIAA2013, KIF11, KIF16B, KIF19, KIF3A, KIF3B, KIFC3, KLC1, KLC2, KLF2, KLHDC3, KLHL11, KLHL12, KLHL22, KLHL25, KLHL27, KLHL28, KMO, KMT5C, KNDC1, KNL1, KPNA4, KPNB1, KRABD3, KRT13, KRT17, KRT79, KRTCAP2, KYAT3, LAPTM4B, LARP4, LARP4B, LASP1, LAT, LBHD1, LBR, LBX2, LDHA, LDOC1, LEMD2, LFNG, LGALS1, LGALS12, LGALS3, LGI4, LIMD2, LIMK2, LIN7A, LIN7B, LINGO3, LIPT1, LKAAEAR1, LMF1, LMLN, LMO4, LMTK1, LMTK3, LNX2, LOXL1, LPAR2, LPIN3, LPO, LPP, LPXN, LRFN3, LRP3, LRPAP1, LRPPRC, LRRC2, LRRC25, LRRC4, LRRC49, LRRC57, LRRC58, LSM12, LSS, LTBP3, LTBR, LUC7L3, LY9, LYNX1, LYPLA2, LYRM7, LZTFL1, LZTR1, MACO1, MADD, MAGEB10, MAGED1, MAN1B1, MAN2B1, MANBA, MANEAL, MANF, MANSC1, MAP1B, MAP1S, MAP2K3, MAP3K11, MAP3K15, MAP3K6, MAP4K2, MAP7D1, MAP9, MAPK11, MAPK12, MAPK1IP1L, MAPKAPK2, MAPRE3, MARS2, MATCAP2, MATK, MATN4, MAZ, MB21D2, MBD6, MBOAT2, MCM8, MCOLN2, MCPH1, MCRIP1, MDM2, MDM4, MDP1, ME2, ME3, MEA1, MECP2, MED15, MED23, MED8, MEI1, MEIS3, MELTF, METAP2, METRNL, METTL14, METTL25B, METTL2A, METTL2B, METTL8, MFAP5, MFSD2A, MFSD6L, MGARP, MGAT5, MGMT, MGRN1, MICA, MICAL1, MICAL3, MIEF2, MIER2, MIF4GD, MIMS1, MIOX, MIPEP, MIS18A, MKLN1, MLANA, MLLT1, MLLT3, MMP19, MMP2, MMP24OS, MNS1, MOB3A, MOCS1, MOCS3, MOGS, MORN2, MPG, MPO, MPP3, MRAS, MRC1, MREG, MRI1, MROH1, MROH7, MRPL30, MRPL34, MRPL44, MRPL53, MRPS10, MRTFA, MS4A14, MS4A3, MS4A7, MSC, MSH3, MTARC1, MTCL1, MTCL2, MTMR11, MTMR4, MTMR9, MTPAP, MTX3, MUS81, MUTYH, MVB12B, MXRA8, MYDGF, MYEOV, MYH10, MYL11, MYL5, MYL6, MYL6B, MYNN, MYO1B, MYO1E, MYO1F, MYO1G, MYO9B, MZB1, N4BP2, NAA15, NAA25, NAA50, NAA60, NAAA, NACA, NACAD, NACC1, NAGK, NAGLU, NAGPA, NAGS, NANP, NAP1L1, NAT16, NAT9, NBDY, NBEAL2, NBL1, NCAPD2, NCBP1, NCBP2, NCF1, NCF2, NCF4, NCKAP5L, NCOA3, NCOR2, NDN, NDST1, NDST2, NDUFA5, NECTIN2, NEK6, NEMF, NEU3, NEURL4, NFAM1, NFATC2IP, NFIL3, NFKB2, NFKBIA, NFKBID, NFKBIE, NFYA, NHSL1, NID2, NIFK, NINJ1, NISCH, NKAPD1, NKX3-1, NLGN2, NLN, NLRP6, NMB, NMD3, NME3, NME8, NNT, NOD1, NOL11, NOL9, NOM1, NOMO1, NOP53, NOTCH1, NOTCH3, NOX5, NPDC1, NPHP3, NPW, NR1H3, NRAS, NRCAM, NRTN, NSL1, NTN5, NTNG2, NUBPL, NUCB2, NUCKS1, NUCLEOLIN, NUDT15, NUDT22, NUDT7, NUFIP2, NXPH3, OAS3, OAZ1, OBSL1, OCEL1, ODC1, OGFOD3, OGFR, OR52A5, ORAI2, ORC1, ORC4, ORM1, OS9, OSGEP, OSM, OTOA, OTUB1, OTUD3, OTUD7B, OVGP1, OXER1, OXLD1, OXT, P2RX1, P2RY2, P3H1, P3H3, P4HA1, P4HB, P4HTM, PABPC1L, PADI2, PADI4, PAG1, PAGE1, PAGR1, PAK6, PALS1, PANX2, PAPOLA, PAPOLG, PAQR7, PARD6B, PARP15, PARP6, PARVG, PAX8, PAX9, PCBP3, PCED1A, PCGF5, PCK2, PCNX1, PCOLCE, PCP2, PCSK1N, PDE12, PDE1B, PDE4B, PDHX, PDK1, PDLIM2, PDLIM7, PDP2, PDSS2, PEAR1, PELI3, PERM1, PEX26, PEX39, PGAM5, PGAP3, PGBD4, PGK1, PGLS, PGRMC2, PGS1, PHACTR1, PHAX, PHC2, PHETA1, PHF20L1, PHF21A, PHIP, PHLPP1, PHYKPL, PI16, PI4KA, PICK1, PIGA, PIGB, PIGT, PIH1D2, PIK3C2A, PIK3CD, PIK3IP1, PIK3R5, PIK3R6, PILRA, PIP5K1C, PITPNM1, PITPNM3, PKD2L1, PKN1, PLA2G15, PLA2G4C, PLA2G7, PLAU, PLAUR, PLBD2, PLCL1, PLD6, PLEKHF1, PLEKHG3, PLEKHO1, PLEKHO2, PLPPR2, PLPPR3, PLS3, PLXNA1, PLXNB1, PMEPA1, PMFBP1, PNCK, PNKD, PNMA6A, PNPLA2, PNPT1, POLR1G, POLR2D, POMT1, POPDC2, POR, POU2F2, POU6F1, PPARG, PPFIA4, PPIB, PPM1D, PPM1K, PPM1M, PPME1, PPP1CC, PPP1R12C, PPP1R14C, PPP1R27, PPP1R35, PPP1R37, PPP2R1B, PPP2R5A, PPP4C, PPP4R2, PPP6C, PPP6R2, PRAM1, PRELID3A, PRG2, PRKAG2, PRKDC, PRMT2IP, PROSER3, PRP4K, PRPF38A, PRPF4, PRR11, PRR14, PRRG4, PRRT4, PRSS3, PSAP, PSAT1, PSMB10, PSMC6, PSMD11, PSMD3, PSMD5, PSTPIP1, PTAFR, PTAR1, PTGDR2, PTGES, PTGES3, PTGIR, PTGS1, PTK2, PTMA, PTMS, PTPDC1, PTPN6, PTPRCAP, PTPRF, PTPRJ, PTPRM, PUM1, PUS3, PXDC1, PYCARD, PYM1, QRICH2, QSOX1, QSOX2, QTRT2, R3HCC1, RAB10, RAB13, RAB1B, RAB2B, RAB32, RAB33A, RAB34, RAB39B, RAB3A, RAB3D, RAB40C, RAB44, RAB7B, RABEP1, RABEP2, RABGAP1L, RABGGTA, RABIF, RAC3, RACGAP1, RAET1E, RALA, RALGDS, RAP1GAP2, RAPGEF1, RAPSN, RARA, RASA1, RASAL1, RASGRP2, RASGRP3, RASGRP4, RASIP1, RASSF1, RASSF2, RASSF8, RAVER2, RBBP4, RBBP5, RBM12, RBM41, RBM43, RBM5, RBM6, RBMXL1, RC3H1, RCC1, RCN1, RECQL, REEP5, RELB, RELL1, RELT, RENBP, REP15, RESF1, RETREG1, RFLNB, RFTN1, RGL1, RGS12, RGS19, RHBDD2, RHBDF2, RHOB, RHOC, RHOQ, RHOXF1, RHPN2, RIDA, RILPL2, RIN3, RIPK3, RIPOR2, RLIM, RNASE3, RNASEK, RNASEL, RNF112, RNF113A, RNF14, RNF166, RNF19A, RNF224, RNGTT, RNPEPL1, RO60, ROBO3, RPL11, RPL13A, RPL18, RPL18A, RPL27, RPL31, RPL37, RPL37A, RPL39, RPL7A, RPL7L1, RPN1, RPP14, RPP25, RPRD1B, RPS14, RPS16, RPS19, RPS20, RPS21, RPS27A, RPS29, RPS4X, RPS6, RPS6KB1, RPUSD1, RRAD, RRAS, RRBP1, RRM1, RRM2, RRP15, RRP1B, RSAD2, RSBN1L, RSKR, RSPRY1, RTKN, RTL4, RTL5, RTL8C, RTN2, RTN3, RUBCN, RUBCNL, RUFY2, RUNX1, RUSC2, S100A11, S100A13, S100B, S100P, SACK1E, SAFB, SALL4, SAMD10, SAMD5, SAMD9, SAP30L, SART1, SAT1, SAT2, SAXO2, SAXO4, SCAI, SCAP, SCARF2, SCGN, SCML1, SCN1B, SCN2A, SCN4A, SCO1, SCRN2, SCX, SCYL1, SDF4, SDS, SEC31B, SEC62, SEL1L3, SELENOH, SELPLG, SEMA4A, SEMA4D, SEMA6B, SENP2, SENP8, SEPTIN1, SEPTIN6, SEPTIN9, SERBP1, SERPINA1, SERPINF1, SERPING1, SESN1, SETBP1, SETDB2, SF3A1, SF3B3, SFRP2, SFXN1, SFXN2, SFXN5, SGF29, SGO1, SGSM2, SGSM3, SH2B1, SH2B2, SH2D3C, SH2D4A, SH3BGRL3, SH3BP1, SHCBP1, SHF, SIGIRR, SIGLEC9, SIK2, SIKE1, SIPA1, SIPA1L1, SIPA1L2, SIRPA, SKOR1, SKP2, SLA, SLC10A3, SLC12A5, SLC12A6, SLC15A3, SLC16A5, SLC16A8, SLC1A4, SLC1A5, SLC22A15, SLC24A3, SLC25A1, SLC25A17, SLC25A27, SLC25A28, SLC25A29, SLC25A32, SLC25A37, SLC25A43, SLC25A51, SLC26A6, SLC28A3, SLC30A1, SLC30A6, SLC31A1, SLC31A2, SLC35A3, SLC35B4, SLC38A10, SLC38A12, SLC38A2, SLC39A3, SLC3A2, SLC45A3, SLC49A3, SLC4A3, SLC4A5, SLC51A, SLC60A1, SLC68A1, SLC6A19, SLC75A1, SLC7A11, SLC7A7, SLC7A8, SLC8B1, SLCO3A1, SLFN14, SLIT3, SLPI, SMAD5, SMAP1, SMARCC1, SMC1A, SMCO2, SMCO4, SMG1, SMG9, SMIM22, SMIM29, SMIM3, SMKR1, SMO, SMPD1, SMURF1, SNAI3, SNAP23, SNAPC2, SNAPC3, SNIP1, SNRNP48, SNTA1, SNTB1, SNX13, SNX17, SNX21, SNX33, SOCS4, SON, SORBS1, SORD, SOWAHD, SPACA3, SPACA6, SPACDR, SPAG7, SPARC, SPATA13, SPATA2L, SPATA9, SPATC1, SPC24, SPECC1, SPICE1, SPINDOC, SPINT1, SPIRE1, SPMAP2L, SPNS2, SPNS3, SPRED1, SPSB1, SPSB3, SPTAN1, SPTLC1, SPTLC3, SPTY2D1, SQLE, SRA1, SREK1, SREK1IP1, SRFBP1, SRPK1, SRPX, SRSF11, SRSF3, SSH1, SSH2, SSH3, SSNA1, SSR2, SSR4, ST3GAL4, ST3GAL5, ST6GALNAC2, STAC, STAG2, STARD3, STAT4, STAU1, STBD1, STC2, STEAP3, STIP1, STK35, STK36, STMN4, STON1, STRN4, STUB1, STX10, STX1A, STX3, STX5, STYX, SUGCT, SURF1, SUSD2, SUV39H2, SV2A, SVIL, SYCE2, SYDE1, SYNE3, SYT3, SYTL1, SYVN1, SZRD1, SZT2, TAC3, TAF1A, TAF6L, TAF9B, TAMALIN, TAPBPL, TARP, TATDN3, TBC1D10C, TBC1D14, TBC1D16, TBC1D2, TBC1D32, TBC1D9, TBCB, TBCCD1, TBCK, TBK1, TBKBP1, TBX19, TBXAS1, TCAF2, TCEAL3, TCEAL4, TCF25, TCP11L1, TDG, TDRD3, TDRD6, TDRKH, TENT5C, TEPSIN, TES, TET1, TEX264, TFAP2E, TFCP2L1, TFDP2, TFEC, THAP5, THAP6, THBS1, THNSL1, THOC2, THOC6, TIFAB, TIMM23B, TIMM44, TIMP1, TIMP2, TLCD1, TLE3, TLNRD1, TLR2, TLR4, TLR9, TM4SF1, TM7SF2, TM9SF3, TMC5, TMED3, TMED9, TMEM120A, TMEM121B, TMEM132A, TMEM134, TMEM138, TMEM147, TMEM150A, TMEM150B, TMEM151A, TMEM160, TMEM168, TMEM17, TMEM170A, TMEM175, TMEM176A, TMEM176B, TMEM184C, TMEM185A, TMEM192, TMEM198, TMEM205, TMEM208, TMEM214, TMEM245, TMEM255B, TMEM259, TMEM260, TMEM273, TMEM39B, TMEM42, TMEM45A, TMEM63A, TMEM67, TMEM69, TMEM94, TMOD1, TMPRSS11F, TMSB4X, TMT1B, TNFAIP2, TNFAIP3, TNFAIP8, TNFRSF10A, TNFRSF1A, TNFRSF1B, TNFRSF4, TNFSF12, TNIP2, TNKS, TNNT1, TNNT3, TNRC6B, TOGARAM2, TOLLIP, TOM1, TOMM70, TOP6BL, TP53I11, TP53I13, TPD52, TPD52L1, TPD52L2, TPGS1, TPM2, TPMT, TPRA1, TPST1, TPST2, TPT1, TPX2, TRABD, TRADD, TRAF1, TRAPPC1, TRAPPC14, TRDMT1, TRIM11, TRIM29, TRIM3, TRIM33, TRIM46, TRIM5, TRIM52, TRIM56, TRIM58, TRIM6, TRIM68, TRIO, TRIOBP, TRMT10C, TRMT1L, TRMT5, TRPC4AP, TRPM2, TRPM7, TRPT1, TSC22D3, TSLIG3A, TSLIG3B, TSLIG3C, TSPAN10, TSPAN2, TSPO, TSPYL4, TSTD2, TTC28, TTC39A, TTC4, TTC7A, TTC9, TTLL12, TTLL9, TTPAL, TUBB2A, TUBB4A, TUBGCP4, TXNDC11, TXNDC9, TXNL1, TYMP, TYRO3, TYROBP, TYW5, TZMP1, UAP1L1, UBA7, UBALD2, UBAP1L, UBAP2L, UBE2L3, UBE2O, UBE2V1, UBE2V2, UBE2Z, UBE3A, UBE3D, UBE4A, UBP1, UBR1, UBTD1, UBXN10, UBXN2A, UBXN4, UCHL1, UCK1, UCKL1, UEVLD, UFM1, UHMK1, ULBP1, UNC119, UNC119B, UNC93B1, UPF2, UPP1, USE1, USF3, USP10, USP24, USP28, USP35, USP38, USP42, USP46, USP54, USP8, UTF1, UTP14C, UTP23, UTP3, UTP4, UXT, VAT1, VAV1, VIL1, VKORC1, VMO1, VPS26A, VPS35, VPS9D1, VSIG10, VSIR, VSTM2L, VTA1, WAPL, WARS2, WAS, WDFY4, WDR1, WDR27, WDR35, WDR47, WDR76, WFDC1, WIPF2, WNK3, WNT5B, WTIP, XBP1, XPNPEP3, XPO1, XPR1, XRCC2, XRCC5, XYLT1, YIF1A, YJU2B, YOD1, YTHDF2, ZBED3, ZBTB33, ZBTB42, ZBTB43, ZBTB45, ZBTB7B, ZC3H12C, ZC3H3, ZCCHC10, ZCCHC24, ZCCHC4, ZCRB1, ZDHHC12, ZDHHC20, ZDHHC24, ZDHHC8, ZFAND2B, ZFAND3, ZFAND4, ZFAND6, ZGPAT, ZHX2, ZKSCAN7, ZKSCAN8, ZMYM5, ZMYND15, ZMYND8, ZNF124, ZNF143, ZNF155, ZNF260, ZNF273, ZNF28, ZNF280C, ZNF283, ZNF286A, ZNF292, ZNF326, ZNF385C, ZNF414, ZNF417, ZNF426, ZNF432, ZNF438, ZNF440, ZNF467, ZNF468, ZNF493, ZNF524, ZNF527, ZNF528, ZNF546, ZNF548, ZNF551, ZNF561, ZNF566, ZNF575, ZNF580, ZNF585B, ZNF586, ZNF587B, ZNF589, ZNF595, ZNF611, ZNF625, ZNF629, ZNF646, ZNF708, ZNF716, ZNF76, ZNF761, ZNF765, ZNF772, ZNF787, ZNF791, ZNF800, ZNF804A, ZNF813, ZNF829, ZNF845, ZNF846, ZNF850, ZNF862, ZNF865, ZNHIT6, ZNRF3, ZRANB2, ZRANB3, ZSCAN12, ZWILCH, ZYX, ZZEF1

Column: 2020_248013_NANOU_SUPPL_Tables.xlsx-S5_Comparisons-Unnamed_4
Genes (127): ABHD17A, ACADVL, AGRP, ARG2, ATP6V0E2, ATP6V1E2, BACC1, BCAT2, BCKDK, BIRC7, BMPR2, C19orf81, C20orf96, CAMTA2, CCDC169, CCNQ, CELSR2, CEP164, CHST1, CMA1, COXFA4L3, CPLANE2, CRTC3, CYB561A3, DCTN2, DTNBP1, ECH1, ECI1, EIF1, EMID1, EPHX1, EVI5L, F11R, FADS3, FAM53B, FBXW4, FMNL3, FNDC4, FRS3, FTH1, GBGT1, GNB1L, GOLGA3, GPR108, GRK4, GSTK1, HAS3, HCN2, HDLBP, HSD3B7, IGIP, IL1R2, ILK, INO80E, INTS15, ISOC2, ITLN1, KHK, KIF5A, KIFC2, LCMT1, LSR, LZTS2, MAST1, MLPH, MLST8, MMP14, MSLN, MSRB2, NBAS, NOL3, NRP2, NXF3, PAQR8, PEX14, PGAP6, PHLDA3, PHYHIP, PLEKHA4, PLEKHM2, PLXNA3, PPP1R1A, PPP1R3F, RNF216, RPL10, RPL19, RPL23A, RPLP0, RPS11, RPS12, RPS23, RPS3, RPS5, RPS8, RTL8A, SBF1, SCAMP4, SHB, SIX5, SLC26A1, SLC26A11, SLC2A8, SLC4A2, SND1, SPRYD3, SPTLC2, STK25, STK32B, STOML1, STX1B, TAB1, TAF6, TBC1D24, THAP4, TOP1MT, TOR2A, TPSAB1, TPSB2, TRIM63, TRIP10, TUBG2, U2AF1L4, ZDHHC18, ZDHHC4, ZFP41, ZFP90, ZNF282

Column: 2020_248013_NANOU_SUPPL_Tables.xlsx-S5_Comparisons-Unnamed_6
Genes (780): ABCA2, ABCD1, ABHD12, ABHD14A, ABHD15, ABHD6, ABHD8, ABL2, ACACB, ACCS, ACE, ACSM1, ACTR8, ACVR1, ACVR1B, ADAM8, ADAMTSL4, ADAP1, ADARB1, ADAT3, ADCY4, ADGRE1, ADGRE5, ADGRG3, ADGRL1, ADPRS, AGAP2, AGPAT2, AGTRAP, AHNAK2, AHRR, AKAP12, AKNA, AKR1A1, ALB, ALCAM, ALPK1, ANKRD13D, ANPEP, ANXA11, AP1G2, AP2A2, APBB2, APH1B, APOBR, ARAF, ARAP3, ARF3, ARHGAP1, ARHGAP4, ARHGAP45, ARHGDIA, ARHGEF10L, ARHGEF2, ARHGEF40, ARL4C, ARL6IP4, ARL8A, ARMC5, ARMH1, ARPC1B, ARPIN, ARRB1, ARRDC1, ASB13, ASCL2, ATF4, ATP2A3, B3GAT3, B3GNT8, B4GALT7, BACE1, BASP1, BATF, BBLN, BCAP31, BCL2, BCL3, BCL9L, BCR, BHLHE40, BHLHE41, BLTP2, BMF, BMP1, BORCS6, BST2, BTBD9, C1QA, C1QTNF4, C8orf58, CALB2, CAPG, CAPN3, CAPS, CARD14, CARD9, CATSPER1, CBFA2T2, CCDC149, CCDC22, CCDC57, CCDC85B, CCDC85C, CCL23, CD244, CD300E, CD300LF, CD37, CD48, CD63, CD74, CD79B, CD99L2, CDA, CDHR1, CDK18, CEACAM3, CEBPE, CERK, CFAP410, CFH, CFLAR, CFP, CHD4, CHI3L1, CHPF2, CHRNB1, CHST12, CHST13, CIITA, CILP2, CIMAP1B, CITED4, CKAP4, CLC, CLCF1, CLDND2, CLEC11A, CLEC3B, CLSTN1, CMTM3, CNN2, CNNM3, CNPY3, COLGALT2, COMMD5, COMMD7, COPE, COQ8A, CORO1A, CORO1B, CORO6, CPA3, CPM, CPNE1, CPXM1, CRACR2B, CREB3, CRIP1, CRIP2, CRTC1, CSK, CSRP1, CST7, CSTA, CTDNEP1, CTDSP1, CTNNBIP1, CTSA, CTSG, CTSW, CTSZ, CUEDC1, CXCL16, CXCR4, CYB561D2, CYBA, CYSRT1, DBN1, DBP, DCTN1, DCUN1D3, DEF6, DENND1C, DENND3, DGKZ, DHRS1, DIPK1B, DLG4, DLGAP4, DNAJC12, DNAJC4, DNASE2, DNLZ, DNM1, DOK2, DPP7, DUSP23, DUSP3, ECE2, EDEM1, EEFSEC, EFNA3, EFNA4, EMC10, EML3, EMP3, ENO3, EPS8L1, EPX, ERCC2, ERO1B, ETHE1, EXD3, F12, F2RL3, FAAH, FAM124A, FAM174C, FAM78A, FBXL15, FBXO10, FBXW5, FCHO1, FCRLA, FES, FGD3, FGFR1, FHL3, FIZ1, FLNA, FNDC10, FPGS, FUCA1, FUOM, FXYD5, FZD2, G6PD, GAA, GADD45B, GALNT14, GFI1, GGA1, GHDC, GHRL, GIPC3, GIT1, GLI4, GLMP, GMFG, GMIP, GMPPA, GNAI2, GNB5, GNG7, GNLY, GPC1, GPR132, GPR35, GPR68, GPR84, GPR85, GPSM1, GRAMD1B, GRIK5, GRK2, GSN, H1-3, H1-4, H1-5, H2AC11, H3C11, H3C2, H3C4, H4C6, H6PD, HAAO, HAPLN3, HCFC1R1, HCST, HDC, HEBP2, HEG1, HEXA, HEXD, HLA-DRB1, HLX, HM13, HOMER3, HOOK2, HSD11B1L, HSH2D, HYAL3, ICAM1, ICAM3, IFI30, IFITM2, IFITM3, IFNAR1, IFT27, IGFBP4, IGFLR1, IGLL1, IGSF8, IKBKE, IL10, IL10RA, IL16, IL17RB, IL1B, IL21R, IL2RA, IL4R, INKA1, INPP5A, IPO13, ITGA2B, ITGAL, ITGAX, ITPRIPL2, JAG1, JAK3, JDP2, KCNAB2, KCNG2, KCNK6, KCTD17, KIAA0319L, KIAA2013, KLHDC8B, KRABD3, KRT79, KRTCAP2, LAMTOR2, LAPTM5, LASP1, LFNG, LGALS12, LIMD2, LIN7A, LINGO3, LMF1, LMO4, LMTK3, LPAR2, LRMDA, LRP3, LRPAP1, LRRC25, LRRC27, LRRC45, LRRC61, LTBR, LYPLA2, LZTR1, MACROD1, MADD, MAN1B1, MAN2B1, MANBA, MANF, MAOA, MAP3K11, MAP4K1, MAP4K2, MAP7D1, MAPK11, MAPK12, MAPKAPK3, MARCO, MARVELD1, MATK, MB21D2, MBD3, MCRIP1, MCRIP2, MECP2, MEI1, MEIS3, MEPCE, MFAP5, MFSD12, MGAT5, MGRN1, MICAL1, MIEF2, MLLT1, MOB3A, MOGS, MPST, MROH1, MROH8, MRPL52, MRTFA, MS4A14, MS4A2, MTARC1, MTCL2, MTHFR, MVB12B, MYL5, MYO1F, MYO1G, MYO9B, MYPOP, NAT16, NBDY, NBEAL2, NCF4, NCKAP5L, NCOR2, NDST1, NDUFB10, NECTIN2, NEK6, NEURL2, NFAM1, NFKB2, NFKBIA, NFKBIE, NHERF1, NINJ1, NMB, NME3, NOP53, NOTCH3, NPDC1, NPFF, NPW, NR6A1, NSMF, NTHL1, NTNG2, NUDT14, NUDT22, OAZ1, OBSL1, OCEL1, OLFML2B, OPA3, ORAI2, ORAI3, OSGIN1, OTOA, OXER1, OXLD1, P2RX1, P2RY2, P3H3, P4HB, PACC1, PADI4, PAG1, PAGR1, PANX2, PARP6, PARVG, PCBP3, PCNX1, PDLIM2, PDLIM7, PFKFB3, PGLS, PGPEP1, PHACTR1, PHETA1, PHLDB1, PID1, PIGZ, PIK3CD, PIK3R6, PILRA, PIP5K1C, PITPNM1, PKN1, PLA2G15, PLA2G4C, PLAUR, PLD2, PLEKHA2, PLEKHG3, PLEKHJ1, PLEKHO1, PLEKHO2, PLIN3, PLPPR3, PLXNB1, PMFBP1, PMP22, PMVK, PNKP, PNPLA7, POLM, POLRMT, POMGNT1, POMT1, POR, PORCN, PPM1F, PPM1M, PPP1R26, PRAM1, PRG2, PRKAG2, PRMT2, PRMT2IP, PRR12, PRRT4, PRSS36, PSD4, PSEN1, PSMB10, PSTPIP1, PTAFR, PTGDR2, PTGES2, PTGIR, PTPN6, PTPRCAP, PXDC1, QPCTL, QRICH2, QSOX1, RAB32, RAB33A, RAB37, RAB44, RABEP2, RABGGTA, RAC3, RARA, RASAL3, RASGRP2, RASGRP4, RCN1, RENBP, RETN, REX1BD, RFXANK, RGL1, RGS12, RHBDD2, RHBDF2, RHOC, RHOH, RILPL1, RILPL2, RIN3, RIPK3, RNASE2, RNASE3, RNASEK, RNF24, RNPEPL1, ROBO3, ROGDI, RPL13, RPL18A, RPL28, RPP25, RPS10, RPS9, RPUSD1, RRAS, RRBP1, RTL5, RTN2, RTN3, RUBCN, RUNX1, RUSC2, S100A11, S100A13, S100B, S100P, S1PR2, S1PR4, SAP25, SAXO4, SCGB3A1, SCN2A, SCX, SELENON, SELPLG, SEMA4A, SEMA4D, SEPTIN1, SEPTIN6, SERPING1, SETDB2, SGF29, SGSM2, SH2D3C, SH3BGRL3, SH3BP1, SH3BP2, SIGIRR, SIGLEC1, SIL1, SIPA1L3, SLC16A10, SLC1A4, SLC24A3, SLC25A1, SLC25A29, SLC27A1, SLC28A3, SLC29A3, SLC35B4, SLC38A7, SLC39A3, SLC45A3, SLC49A4, SLC61A1, SLC68A1, SLC75A1, SLC7A8, SLCO3A1, SLPI, SMAD6, SMIM29, SMIM3, SMPD1, SNAPC2, SNTA1, SNTB1, SNX17, SNX20, SNX33, SOWAHD, SPACA6, SPAG7, SPARC, SPNS1, SPNS2, SPNS3, SPTAN1, SRPX, SSH1, SSR2, SSR4, ST3GAL4, ST3GAL6, STC2, STING1, STON1, STX3, STX5, SUFU, SV2A, SWSAP1, SYP, SYT11, SYTL1, TAMALIN, TANC2, TARP, TBC1D10C, TBC1D13, TBC1D16, TBKBP1, TBXA2R, TBXAS1, TCEAL3, TCEAL4, TCF25, TCIRG1, TCN1, TEX264, TFAP2E, TGFBR3, THAP7, THOC6, TIMP1, TLE3, TM2D2, TM4SF1, TM7SF2, TMED3, TMED9, TMEM120A, TMEM121B, TMEM134, TMEM150A, TMEM160, TMEM176A, TMEM203, TMEM255B, TMEM268, TMEM273, TMEM39B, TMEM63A, TMEM94, TMSB10, TMSB4X, TMT1B, TNFAIP2, TNFRSF1A, TNFRSF1B, TNFRSF4, TNFSF10, TNFSF12, TNNT1, TOLLIP, TOM1, TOR4A, TP53I13, TPCN1, TPGS1, TPM2, TPRN, TPST1, TPT1, TRABD, TRIM46, TRPM2, TRPM4, TSPO, TTC38, TUBB4A, TYMP, TYRO3, UAP1L1, UBA7, UBE2R2, UBTD1, UCHL1, UCK1, UNC119, UNC13D, UPP1, UQCC3, USP35, USP5, VAMP8, VASP, VAT1, VENTX, VHL, VOPP1, VPS51, VSIG1, VSIG10, VSIR, WAS, WDR83OS, XYLT2, ZBTB47, ZC3H10, ZC3H12C, ZC3H12D, ZDHHC24, ZFAND2B, ZFP82, ZFYVE28, ZHX2, ZMYND15, ZNF213, ZNF263, ZNF296, ZNF385A, ZNF467, ZNF524, ZNF563, ZNF564, ZNF580, ZNF589, ZNF628, ZNF629, ZNF646, ZNF709, ZNF71, ZNF747, ZNF783, ZNF787, ZNF814, ZNF865, ZSCAN18, ZYX
